Paper: PMC9975197
Source: Rummagene, which extracts columns of genes from supplementary tables. Genes are given as human symbols even where the study used another organism, and not in the table's order.

Column: 41598_2023_Article_30415.nxml--Mapped_gene
Caption: correlated and are more likely to be mapped to the same gene. For example, **2**  Summary statistics of the independent lead SNPs identified by sCLC, Wald, aMAT, PCFisherZC3H11BABCG2SLC39A8TRIM38ZNF184POM121L2ZKSCAN3OR14J1GABBR1EPDR1DUXAWNT7BLINC00899
Genes (12): ABCG2, DUXA, EPDR1, GABBR1, OR14J1, POM121L2, SLC39A8, TRIM38, WNT7B, ZC3H11B, ZKSCAN3, ZNF184
